Paper: PMC8440486
Source: Rummagene, which extracts columns of genes from supplementary tables. Genes are given as human symbols even where the study used another organism, and not in the table's order.

Column: v1.xml-Table_1-Gene_Name
Genes (10): CACNG3, CCL2, CD38, CX3CL1, CX3CR1, CXCL12, GABRD, GPR34, GPR83, IL34

Column: v1.xml-Table_2-Vehicle_5_males_3_females_Ethanol_5_males_3_females
Genes (20): CACNG3, CCL2, CD38, CSPG4, CX3CL1, CX3CR1, CXCL12, GABRD, GPR34, GPR83, IL34, IL4, KCNC2, KCNJ9, MAG, MBP, MOG, PDYN, TRIM67, VIP
